Paper: PMC5398559
Source: Rummagene, which extracts columns of genes from supplementary tables. Genes are given as human symbols even where the study used another organism, and not in the table's order.

Column: pone.0175850.s008.xlsx-Sheet1-Gene
Caption: population-common analyses in Fig 1E (summary of the top 300 DEGs were shown in S1–**S3**)  The top 300 DEGs from population-common analyses.(XLSX)  Click here for additional data file
Genes (298): PLEK2 SACK1A NUSAP1 ASPM ST14 FMO2 C10orf67 LIMS2 SLC5A6 KANK2 SGCG SRD5A1 CLEC3B RILPL2 ROBO4 PAFAH1B3 GALNT7 TCF21 PAICS MSTO1 SKA3 B3GNT3 CYYR1 RHNO1 PTPN21 WASF3 SASH1 CEP55 PDLIM2 RRM2 ADPRH GYPE CCNE1 GALNT18 HJURP TGFBR2 AOC3 IGSF9 ORC6 MELK EDNRB RAMP2 CAVIN2 FRMD3 FIRRM S1PR1 ABCA8 VSIR KIF14 SYNPO SLC35B1 CLEC14A MAMDC2 SAPCD2 THBD CENPF EMP2 ADH1B PTPRQ CDCA8 GLIPR2 HMGA1 CFL2 ANGPTL7 ETV4 STOM UTP14A NCAPH GRK5 DENND3 STARD8 FAM107A NXPH3 RSPO1 EFCC1 EIF2AK1 STIL GGCT CD5L ADAMTS8 TAMALIN CGNL1 CFD CHD1L NAT10 ITLN2 CAV2 DKC1 CAV1 PDZD2 SCUBE1 TIMELESS RASIP1 KIF11 PSAT1 GAS6 SLC25A13 XDH FLAD1 TPX2 BIRC5 NARF KCNT2 SPP1 PYCR1 CSTF2 DLGAP5 EPAS1 ANLN FHL1 RASAL1 GPT2 TONSL NLN P4HB LTBP4 PNPLA6 MND1 RECQL4 TRAP1 FANCI WDR12 HIGD1B ST6GALNAC6 ARHGAP31 NEIL3 CDC6 SLC39A11 OTUD1 GPX3 ALKAL2 GRIA1 FAM111B PLK1 MGAT3 UBE2C MYCT1 JPH4 UBE2T RTKN2 ANGPT4 CKAP2L STX1A CD36 RCC1 KIF1C UPK3B ANGPTL1 SLC25A39 C1orf74 HSPA12B ZWINT CCM2L TNNC1 VEGFD MYOC NEK2 MMP11 FUT2 GPM6A TGFBR3 CAT FSAF1 LGI3 PRX SH2D3C ALDH18A1 KIF4A CDC20 EFNA4 GINS1 SERINC1 NCKAP5 MASP1 INMT AURKB ECE2 CA4 CDCA3 E2F8 FXYD6 FABP4 TIMCC CPSF3 SFXN4 ABI3BP KIF2C ATP10B STX11 ARRB1 FOXF1 DEPDC1B MANF NUF2 ARHGEF26 SFTPC PRKCE SCN4B SPOCK2 CCDC85A KL SRPK1 PLEKHN1 SHMT2 CAVIN1 CNOT11 OCIAD2 JAM2 DPH2 TTK RAMP3 TACC1 CYBRD1 EXO1 CCNB1 KANK3 FOXM1 MYBL2 FASTKD4 SFXN1 DEPDC1 CNTN6 IQGAP3 PRC1 STARD13 KIF26B GTSE1 PLAC9 CCNB2 CLIC5 MCM4 EARS2 CCT3 EMCN HM13 GMPPA RS1 TMPRSS4 ALG8 CD300LG GYPC SH3GL3 TAL1 PID1 TOP2A RADIL GOLM1 ENTREP1 KIF20A CLDN5 ACTN2 WNT3A PDIA4 XPO5 SERINC2 RMI2 ECSCR CDO1 RAI2 ERCC6L BUB1B HSPB8 DAP3 FGD5 LYVE1 ATIC TMEM184A FHL5 TMEM177 CCNF ACVRL1 ARHGAP6 KIF18B ADM2 NDC80 PAK1 ADRB2 TMEM88 RAPGEF4 TNS1 SERTM1 TEK ARHGEF15 TARS2 MKI67 TENT5B RGCC TEDC2 LDB2 EZH2 CBX7 DNAJA3 TROAP PPAT CDH5 NPR1 FARSB NECAB1

Column: pone.0175850.s006.xlsx-Sheet1-Gene
Caption: population-common analyses in Fig 1E (summary of the top 300 DEGs were shown in **S1**)  The top 300 DEGs from Asian-seq analyses.(XLSX)  Click here for additional data file
Genes (299): ALKAL2 ADM2 AGTR1 TMPRSS4 SFTPC WDR75 CDH5 UPK3B GTSE1 CHD1L NLN FUT2 TPPP MYBL2 CAV1 SPTBN1 ASPA CCBE1 KIF4A LGI3 ZHX3 CLDN5 WASF3 LEPR TONSL RAI2 DPH2 KANK3 CDO1 TMEM177 AIFM1 SASH1 TGFBR3 JAM2 RCC1 FARSB CAB39L ETV4 TTK PLEK2 INPP5A ADAMTS8 ADAMTSL3 UQCC2 FAM107A MORC2 SPP1 CENPF MMP11 NUSAP1 CCM2L EXO1 ROBO4 SH3GL3 PLPP3 RCC2 ST6GALNAC6 STX1A EDNRB SLC35B1 SKA3 LDB2 KIF14 SLC50A1 CCT3 OLFML1 GPX3 RMI2 GOLM1 RRM2 KIF1C NUF2 XPO5 CAD ALDH18A1 TBX3 FHL1 SAMD10 DKC1 EZH2 CCNF HLX CAVIN1 KANK2 KIF2C THBD TOP6BL SCUBE1 KCNB1 SPOCK2 EHD2 RECQL4 CFD SLC5A6 FANCD2 LYVE1 ZWINT EFCC1 RASIP1 PYCR1 GYPC FSAF1 PAK1 ERCC6L FANCI FOXM1 SAPCD2 KNTC1 CYGB RCCD1 PKMYT1 LAD1 FGD5 CYBRD1 KIF20A ENTREP1 TPX2 FZD4 UBE2T ITLN2 ATP10B SPTBN2 HMBS ID4 NCKAP5 SRD5A1 CDC20 HJURP RADIL NECTIN4 PLSCR4 CLEC3B TEDC2 FMO2 FLAD1 GMPPA GLIPR2 TOM1L2 TCF21 DNAJB4 KL UBE2C ITIH5 PKIG JPH4 MAMDC2 NAT10 COASY GPM6A GSS HEG1 EPAS1 FXYD6 TAL1 IQGAP3 CDCA7 NPR1 CFL2 S1PR1 CDC42EP2 LTBP4 FRMD3 XRCC2 BUB1B CCDC85A INMT ORC6 SERTM1 MKI67 TIMELESS ZBTB47 ATIC CAV2 CAVIN2 MELK SOX17 IGSF9 HSPA12B MYOC B3GNT3 GABARAPL1 TIMCC AHNAK ARHGEF16 CCNB1 GRK5 ABI3BP MSRB3 TOP2A GGCT CCNB2 PID1 STARD8 SLC25A13 PLAC9 DNAJC18 KIF18B POLQ PKHD1L1 LHFPL6 METTL1 ADARB1 CRIM1 STOM DLGAP5 TACC1 ADH1B TROAP AOX1 RASAL1 SGCG UNC5CL ITM2A AOC3 CEP55 DCN SLC25A39 DAP3 WIF1 SPINK1 XDH STIL CDCA8 OTUD1 FASTKD4 ANGPTL1 ECSCR ABCA8 GAS6 ASPM TCEAL7 ECE2 ANKS1A PAICS BIRC5 PDLIM2 FABP4 ARRB1 INKA2 SERPING1 SLIT2 SALL4 FH PDIA4 VSIR TIMP3 SIK2 STARD13 OCIAD2 NCAPH ALG3 STX11 RSPO1 FOXF2 KIF26B SRPK1 CST1 CBX7 NDC80 EMCN PFAS ID3 RECK MTX2 MTIF2 LHFPL5 NPNT ARHGAP6 CASKIN2 EFNA4 FIRRM LATS2 CNRIP1 PTPN21 INTS13 ACVRL1 NXPH3 RHNO1 CTIF RILPL2 MSTO1 SFXN4 UBE2E2 SYT12 PLK1 AURKB RAMP2 TAMALIN EIF2AK1 DENND2A FOXF1 BLM SORBS3 EML1 ANLN PAFAH1B3 RHOJ VAMP2 CCN5

Column: pone.0175850.s007.xlsx-Sheet1-Gene
Caption: The top 300 DEGs from Caucasian-seq analyses.(XLSX)  Click here for additional data file
Genes (295): P4HB DLGAP5 PALM2AKAP2 GLIPR2 CENPF CD36 DENND3 CANT1 B3GNT3 TNS1 SERTM1 PAFAH1B3 DKC1 EMCN FSAF1 TUBB3 CAVIN2 SGCG NABP2 NEIL3 SFXN1 CGNL1 NOL11 CHPF2 LDB2 HIGD1B GPT2 RHNO1 RGCC ZWINT OLR1 MRPL3 GINS1 SLC35B1 PLK1 TRHDE GALNT18 XDH SH2D3C PRAM1 BTNL9 PDCD2L GOLM1 GPM6A MRGBP NCKAP5 SFXN4 OCIAD2 MDK ALG8 FAM107A MEX3A PHKA1 CCNB1 EPCAM SRPK1 VSIR SUSD2 BUB1B GCOM1 HMGA1 WWC2 TACC1 ARHGEF39 PRKCE CLDN18 SLC6A4 SLC39A8 GPIHBP1 TMEM184A FBXO32 KIF20A ENTREP1 RMI2 CDH5 JPH4 ARHGAP6 RASAL1 TMEM177 ECSCR KIF4A RAMP3 KCNT2 CPB2 JAM2 CCT5 CCDC85A LGI3 MGAT3 ARHGAP31 EFCC1 KNOP1 SSR1 TPX2 STXBP6 GYPE PTPN21 ARHGEF26 STT3A PEBP4 DNAJA3 CALCRL SACK1A SH3GL3 CDCA3 SLC25A10 STX1A NME1 WDR46 MCM4 CAV1 ACTN2 SHMT2 RASIP1 SLC2A1 IGSF9 E2F8 ACVRL1 TAL1 PAK1 RSPO1 NLN SLC35B2 ANGPT4 GDF10 PLEK2 TGM1 SBSPON WNT3A UBFD1 AQP4 FGD5 RCC1 HSPD1 CD5L MCEMP1 IRAK1 GINS2 KIF11 ALKAL2 DEPDC1B ROBO4 ERCC6L STARD13 SLC25A39 TAMALIN TCF21 DCAF13 CALCOCO1 TFB2M EPAS1 PDIA4 ABCA8 TOP2A SYT15 ACADL CDC45 PPP1R14B ST14 SAPCD2 PPAT TIMCC CDCA8 CNOT11 CNTN6 SPOCK2 PLA2G4F WDR12 ST6GALNAC6 GPD1 PAICS TENT5B EIF2AK1 CCT3 RECQL4 SKA3 GALNT7 SCUBE1 CLEC3B ADIRF C10orf67 ADAMTS8 KL EDNRB CAV2 EFNA3 NECAB1 RS1 HTR3C FMO2 EARS2 C1orf74 ARHGEF15 UTP14A USHBP1 UHRF1 LAMP3 CDC6 ETV4 LPL PYCR1 SPAG5 RUSC1 EXO1 CRTAC1 UPK3B GART CCM2L RTKN2 FLAD1 DPEP2 PRX HJURP NUF2 HSPA12B ZFP69B KIF2C PTPRQ SLC39A11 GORASP2 C20orf202 PECAM1 CA4 TEDC2 HSPB8 IQGAP3 ADPRH ANOS1 VEPH1 DEPDC1 CCT6A PKNOX2 KIF14 NEK2 DUOX1 ATIC RMDN3 FHL1 CLDN5 PERM1 LRRC36 RILPL2 CDC25C FHL5 MASP1 SLC19A3 DAPK2 GPHRA NPR1 CSTF2 MANF TRAP1 FERMT1 SERINC2 RAMP2 SGPL1 CHAF1B AOC3 OTUD1 CDC20 TEK ECE2 PLEKHN1 SFTPC CD300LG MSTO1 OVCH1 GRIA1 GIMAP8 FIRRM LSM12 RRAS PSAT1 VEGFD ENTREP2 SERINC1 SH2D4B TMEM88 NSF NARF S1PR1 UBE2T ANLN CAT SCN4B LGR4 GPA33 PLA2G1B ADH1B FABP4 PDLIM2 SLC6A13 MS4A7 TFR2 INMT
